Gene lists read by software from the paper's tables and supplementary files (Rummagene). Names were converted to human gene symbols, whatever the organism studied; row order is not kept.

Genes (34): ABCA12, ADAMTS13, ADAMTS19, DDO, DSG2, DZIP1L, EPO, FAM221A, FUT1, GFY, HFM1, KLK13, KLK5, KRT73, LRRC26, MARCHF10, MYH13, PAK5, PGF, PLXNA4, PPP1R3A, SLC5A5, SOAT2, SPINK9, SYCE3, TFF3, TMEM130, TMIE, TRARG1, UPP2, VIP, VSTM2A, WNT3, ZBTB7C
Column: 12864_2023_9710_MOESM2_ESM.xlsx-Hoja1-Unnamed_1
Caption: TSS that are associated with changes in gene expression levels are presented in Fig. **2**  Additional file 2: Supplementary Table 2. Significant cis-eQTLs found in the Tensor QTL analysis of PB samples and their targeted genes

Genes (9): BPIFB6, CIDEC, CLDN14, COL9A1, EHF, F3, OR6S1, PHF21B, SLC2A10
Column: 12864_2023_Article_9710.nxml--Gene_ID
Caption: and cows with diffuse lesions vs control can be found in Tables 2 and **3**  Top 10 most significant cis-eQTL found in the SMR analyses (P-value ≤ 0.05) using GWAS data from a case–control study where cows with diffuse lesions (N = 36) and without lesions (N = 373) were comparedENSBTAG00000022741OR6S15S_rRNACIDECLOC112442820LOC777593BPIFB6bta-mir-2285beENSBTAG00000005871C15H11orf34CLDN14bta-mir-2320EHFSLC2A10F3COL9A1PHF21B

Paper: PMC10568764
